Gene lists read by software from the paper's tables and supplementary files (Rummagene). Names were converted to human gene symbols, whatever the organism studied; row order is not kept.

Genes (6): ACTA2 DDR2 DNAJB9 HPRT1 MYC TNNT2
Column: main.nxml--Gene
Caption: specific miRCURY LNA miRNA PCR assays from QIAGEN (339306) were used to detect miR-409-3p (**Table 1**)  Primers for quantitative real-time PCRβ-ActinHPRTDNAJB9MYCTNNT2ACTA2DDR2vWF

Paper: PMC10276151
